Paper: PMC11155130
Source: Rummagene, which extracts columns of genes from supplementary tables. Genes are given as human symbols even where the study used another organism, and not in the table's order.

Column: 13023_2024_3220_MOESM8_ESM.xls-Sheet1-Unnamed_6
Genes (8): EDN3 EDNRB GEN1 KITLG MITF PAX3 SNAI2 SOX10

Column: 13023_2024_3220_MOESM8_ESM.xls-Sheet1-Unnamed_15
Genes (3): MITF PAX3 SOX10
